Gene lists read by software from the paper's tables and supplementary files (Rummagene). Names were converted to human gene symbols, whatever the organism studied; row order is not kept.

Genes (7): KLF2 FGF18 WNT6 GAPDH KDM4C HKDC1 CXCL2
Column: 41420_2023_1418_MOESM1_ESM.docx-0-Genes
Caption: Cellular RNA was extracted using a Total RNA kit I (Omega Bio-Tek, R6834-0**1**)  Supplementary Table 1

Paper: PMC10147924
